Paper: PMC4789581
Source: Rummagene, which extracts columns of genes from supplementary tables. Genes are given as human symbols even where the study used another organism, and not in the table's order.

Column: aging-08-260.nxml--Unnamed_0
Caption: their longevity. We selected a set of genes previously known to affect longevity (Table **1**)  Proteins that could be related to longevity according to the literature dataCategoryMitochondrial proteins encoded in mitochondriaND2COX1ND4LCOX2ATP8ATP6COX3ND3ND4ND5CYTBMitochondrial proteins encoded in nucleus and could be related to longevityCOX4COX5BCOX6ACOX6BCOX6CCOX7Cp66ShcProteins involved in detoxification of reactive oxygen speciesCuZnSODCATPrdxGPxLipid transport proteinsApoAApoHApoDApoOLDLRVLDLRCETPProteins involved in amyloidogenesisPSEN1BACE1Telomere maintenancePOT1TEP1Insulin/IGF1 signaling pathwayIGF1RIRS1PTENPI3KPDK1AKT1SGKFOXO1FOXO3FOXO4MTORSIRT1SIRT2YWHAGOther proteins associated with longevitydaf-9MthIndyEXO1
Genes (38): AKT1, BACE1, CAT, CETP, COX5B, COX6A1, COX6B1, COX6C, COX7C, EXO1, FOXO1, FOXO3, FOXO4, IGF1R, IRS1, LDLR, MT-ATP6, MT-ATP8, MT-CO1, MT-CO2, MT-CO3, MT-CYB, MT-ND2, MT-ND3, MT-ND4, MT-ND4L, MT-ND5, MTOR, PDK1, POT1, PSEN1, PTEN, SGK1, SIRT1, SIRT2, TEP1, VLDLR, YWHAG
